Paper: PMC8203316
Gene lists read by software from the paper's tables and supplementary files (Rummagene). Names were converted to human gene symbols, whatever the organism studied; row order is not kept.

Column: Table5.DOCX-0-Gene; Table1.DOCX-0-Gene
Caption: Click here for additional data file
Genes (9): AREG, ATG3, E2F1, FOXO3, HDAC1, MMP2, NUF2, TGFB1, TP53

Column: fmolb-08-655285.nxml--Gene; fmolb-08-655285.nxml--Unnamed_1; Table4.DOCX-0-Gene; Table3.DOCX-0-Unnamed_1
Caption: 76.3%, and the AUC of six DMSs was greater than 70% (Figure 4A and **Table 4**)  Top nine differentially methylated sites of the differential aging-related genes associated with asthmaAREGE2F1FOXO3MMP2NUF2TP53
Genes (6): AREG, E2F1, FOXO3, MMP2, NUF2, TP53
